Source: Rummagene, which extracts columns of genes from supplementary tables. Genes are given as human symbols even where the study used another organism, and not in the table's order.

Genes (31): CYBB, SLC11A1, G6PC1, PTBP1, FDX1, IRF1, CCNB1, ATP6V1H, B2M, VDAC1, GNAI2, CCL4, PLK1, SMARCA5, MGST3, MAPRE1, ATF4, HNRNPA1, ACADM, GPNMB, XCL1, ADSL, CAST, LEF1, CXCL2, NR1H3, NPPB, CD74, TOB1, VWF, NAMPT
Column: 1471-2164-11-544-S5.XLS-Profile7-STC-GO-Gene_Symbol
Caption: profiles was performed using the two-sided Fisher's exact test (Additional file 4; Additional file **5**)  Additional file 5Series Test Cluster of Gene Ontology (STC-GO) analysis of profiles 7 and 0. Additional file 5 contains details of GO based on biological process (BP) enrichment analyses for sets of DE genes of significant cluster profiles 7 and 0. The yellow color represents significant GO categories that had a P-value of < 0.05  Click here for file

Genes (17): NCOR1, CDH11, MAOB, GATM, GPX2, SCD, PECAM1, POR, CCL28, MAOA, PEG10, SLC39A7, FASN, CYP39A1, FGFR2, ABCG2, SGCD
Column: 1471-2164-11-544-S5.XLS-Profile0-STC-GO-Gene_Symbol

Genes (172): SDHD, IRF7, KMO, COX6C, ID2, NPL, HSD11B1, SULT1E1, CD40, ECH1, SERPING1, ATP6V1A, CD14, VDAC1, HSD11B2, MMP14, ACADS, ARG1, RENBP, PPP2CA, GUSB, CAPN2, ITGAL, TBXAS1, TGFB3, BID, GALM, PSMD4, TNF, TNC, B3GNT5, GPI, IGF1R, C2, OLR1, C1QA, PSEN1, SCD, ABCG2, RAD51, FUT2, NDUFC1, NCF1, GLUL, IL10RB, PECAM1, RAD52, PLAU, NFKBIA, CXCR4, PTGS2, ACADL, SAT1, CCR7, VCAM1, DDOST, ALOX15, CD247, COX6B1, GNAI2, ENTPD1, STAT1, SERPINE1, TNFSF13B, ITGAV, GALNS, VDAC2, CD55, DCT, CD3D, CD59, LHB, CTSB, FUT8, CCR1, PSEN2, ACADM, JAK2, SPI1, CDH5, FASN, FCGR1A, CD74, TSPO, CYP17A1, DAD1, ADIPOR1, CSF2, PTH1R, IL2RG, ANGPTL4, B2M, ATP2A2, PCK2, FMO1, ATG5, PSME2, CCR2, C1S, MDH1, MAOB, SLC25A6, CD3G, CD8A, SELL, ICAM1, IFNGR2, IFNG, SUCLG1, UBE2J1, SPP1, UBA52, ATP6V1H, RPSA, EPHX1, CREB1, DDO, HADHA, CCR5, EGF, ACE, CXCR6, CD46, CD34, PRNP, C3, HSP90B1, FABP3, RAB5A, CD86, GANAB, HCST, ACSL4, CAV1, FOS, TNFRSF1A, AHCY, CXCL8, QDPR, CXCL16, APOE, VIPR1, TLR9, CASP1, NPY1R, PMAIP1, TAP1, CAMK2D, HMOX1, CASP3, RPS29, ST6GALNAC2, FCGR3B, MSMO1, CD2, IL10, TXNRD1, PIK3C3, TLR4, CTSV, APOA1, ITGB2, PSME1, FTH1, TLR2, CD3E, CYP1A1, ICOS, ITGB1, NOS3, CDH1, MAOA
Column: 1471-2164-11-544-S3.XLS-Pathway_of_DE_genes-Gene_Symbol
Caption: killer cell mediated cytotoxicity, Toll-like receptor signaling pathway, and complement and coagulation cascades (Figure **3**)  Additional file 3Pathway analysis of DE genes. Additional file 3 contains details of pathway analysis of DE genes. The yellow color represents significant pathway categories that had a P-value of < 0.05 and an FDR of < 0.05  Click here for file

Genes (86): GRN, ST6GALNAC2, IFNG, PGK1, UBA52, C1QC, TNFRSF1A, ALDH2, C1QA, MED7, SIRT6, TNFSF13B, ITGAV, SFTPB, CD163, EIF4A1, AHCY, CCL3L1, NPL, PTBP3, C1S, SMARCA4, MX2, ITGAL, TAP1, KMO, NCK1, TLR9, CYB561, FN1, GSK3B, CXCL2, PTPN6, SAR1B, ANGPTL4, MYD88, CD86, ARG1, IRF7, EIF2AK2, VCAM1, DTNBP1, FCGR1A, GADD45A, DEGS1, MRPS11, BAX, MX1, PNPLA2, CXCL16, LRP10, NFKBIA, SLC34A2, TXNIP, FMO1, SCAP, ARPC1B, INSIG2, TLR4, FTH1, CEBPB, EIF4A2, ECH1, CD2, TFG, ASB6, DDO, MUC20, P4HA1, APOE, ACADS, RACK1, C1R, ATP5IF1, IL10RB, KLF7, TNIP1, PSMD4, CXCL9, CCR1, HADHA, CXCL8, PSEN1, SERPING1, TLR2, TLR7
Column: 1471-2164-11-544-S4.XLS-Profile6-STC-GO-Gene_Symbol
Caption: number of distinct clusters. DE genes exhibited eight types of temporal expression pattern (Figure S**4**)  Additional file 4Series Test Cluster of Gene Ontology (STC-GO) analysis of profiles 6 and 1. Additional file 4 contains details of GO based on biological process (BP) enrichment analyses for sets of DE genes of significant cluster profiles 6 and 1. The yellow color represents significant GO categories that had a P-value of < 0.05  Click here for file

Genes (37): MSMO1, HSD11B2, SQLE, UIMC1, SEC62, SDHD, DAD1, TRA2B, SUCLA2, CYP17A1, GNE, CRISP3, RGS5, QDPR, SLC2A4, SLC25A6, SIRT1, IGF2, SPAG6, OLR1, CLK1, EPHX1, HAS3, CCNG1, CYP1A1, CBY1, MUC5AC, B3GNT5, MOB4, TGFB3, APOA1, CAPN10, YIPF5, FLNA, TXNRD1, ID4, SRSF11
Column: 1471-2164-11-544-S4.XLS-Profile1-STC-GO-Gene_Symbol

Paper: PMC3091693
